Source: Rummagene, which extracts columns of genes from supplementary tables. Genes are given as human symbols even where the study used another organism, and not in the table's order.

Genes (231): ABCG2, ACAD10, ACER2, ADGRG7, ADGRL4, AFAP1L1, ALDH1A1, ALDH6A1, ALDOC, AMER1, ANGPT1, ARGLU1, ARHGEF5, ARMCX1, ART4, ASAH2, ATP6V1G2, BBS4, BDH2, BEX1, BEX4, BGN, BICD1, BIVM, BTC, CADPS2, CALCRL, CASP12, CAVIN2, CC2D2A, CCDC112, CCDC28A, CCDC60, CCDC8, CDC42BPA, CDKN1C, CHIC1, CHRNB1, CIMAP1B, CIRBP, CLCA1, CLDN12, CLIP3, CLPX, CLSTN3, CNRIP1, CNTLN, CPXM1, CRISPLD1, CSAD, CSGALNACT1, CTNNAL1, DAPP1, DCUN1D1, DIO2, DLG2, DOK6, DYNC1LI2, DYNC2H1, ECSCR, EDAR, EFCC1, ELOVL6, EMCN, ERG, ESAM, FAM110C, FAM171B, FBXW10, FGD5, FHL1, FKBP9, FKTN, FRS2, FSD1L, FSTL1, FZD3, FZD6, GABRE, GHR, GKAP1, GNG11, GPRASP2, GRAMD1C, GRB10, GSPT2, GSTA4, GUCY1A1, GUF1, GULP1, HIF3A, HLF, HOXA5, HOXA6, HOXA9, HOXB4, HSF2BP, HSPA12B, HTR2A, ICA1, IFI44, IFT74, IFT81, IGF2BP2, IGLL1, IQCB1, ISLR, ITIH5, JAM3, KLHL11, KLHL4, KLHL7, KRT18, LHCGR, LMBR1, LRCH2, LRRC49, LRRCC1, LRRN4, LYPLAL1, MAGED1, MAGED2, MAGEH1, MAMDC2, MBOAT2, MECOM, MED12L, MEIS1, METTL27, MFNG, MMRN1, MORN4, MPDZ, MPL, MSI2, MYCN, MYCT1, MYO5C, NAP1L3, NAPRT, NBEA, NCAM2, NDN, NIPSNAP2, NKX2-3, NPR2, NRK, NSUN7, OCIAD2, OCRL, OSBPL1A, P3H3, PABPC4L, PARD3B, PCDHB16, PCDHGA12, PDGFD, PDZK1IP1, PIGN, PIK3IP1, PKD2, PKIA, PLAG1, PLP1, PPIC, PPP1R9A, PPP2R3A, PRDM5, PREX2, PRKAA2, PRKAG2, PRKG1, PROCR, PRRG4, PYGM, RAB27B, RBBP9, RBFOX2, RBM11, RBP1, REXO2, RHBDD2, RHOBTB3, RHOJ, RINT1, RO60, ROBO4, RPS6KA6, RYK, SAMD12, SCARF1, SCML2, SDC2, SFXN4, SGCE, SHROOM4, SIRT3, SLC16A12, SLC16A9, SLC18A2, SLC24A5, SLC25A27, SLC25A36, SLC6A15, SREK1, STARD6, STAU2, STXBP4, SYTL5, TCEAL1, TEK, TERT, TFDP2, TIE1, TPK1, TRIM23, TRIM6, TRPC6, TTPA, TXNRD3, USP54, VIPR2, VLDLR, VNN1, VSIG2, WDR13, WDR19, ZDHHC1, ZFP2, ZFP30, ZKSCAN1
Column: EMS210572-supplement-Supplementary_Data_1.xls-Sheet1-Unnamed_1

Paper: PMC7618359
